Paper: PMC12034460
Gene lists read by software from the paper's tables and supplementary files (Rummagene). Names were converted to human gene symbols, whatever the organism studied; row order is not kept.

Column: evaf053_supplementary_data.pdf-121-VALUE
Genes (13): KRT1 KRT10 KRT14 KRT15 KRT16 KRT17 KRT18 KRT19 KRT3 KRT4 KRT5 KRT7 KRT9
